Gene lists read by software from the paper's tables and supplementary files (Rummagene). Names were converted to human gene symbols, whatever the organism studied; row order is not kept.

Genes (299): ABCG1, ACACB, ACER1, ACOX2, ADAMTS1, ADCY2, ADCYAP1, AFF2, AGBL4, AIRE, ALAS2, ALK, ANXA13, ANXA2, ARHGAP20, ARHGEF19, ARHGEF33, ARL4D, ASS1, ATE1, ATP8B4, AVP, AZGP1, BARHL1, BARHL2, BCL2L11, BDNF, BEST1, BMP8A, BMP8B, BMPR2, BSPRY, BST2, BTN1A1, C5, CA4, CABP7, CACNA2D1, CCKBR, CD44, CDH13, CENPA, CENPE, CHRNB4, CIITA, CILP2, CLIC5, CLVS1, CMYA5, CNIH3, CNPY4, CNTNAP4, COA7, COL4A3, COL4A4, COL8A1, COL9A3, CPXM2, CRHBP, CWH43, CXCL12, CYP27A1, DAO, DCLK3, DGKE, DHX58, DRC1, DRC10, DRC3, DRD1, DTHD1, DUSP5, EBF1, EDARADD, EGLN2, EME1, EML6, EMX2, ENTPD2, EPHB1, EPHB2, EPSTI1, ERICH5, ERMAP, ESRP2, EXOSC1, FADS1, FAM50B, FIGNL2, FLT4, FOS, FOXB1, FOXG1, FOXM1, FOXS1, FRMD1, GABRB1, GABRD, GALNT13, GALP, GCM1, GDNF, GEM, GGTA1, GIMAP2, GIMD1, GJA5, GJA9, GJB6, GLDN, GNG4, GP2, GPR139, GPX1, GRHL3, GRIN3A, GRK5, GRK7, GRM2, GRPEL2, GRPR, GSTCD, GSTM3, HBB, HERC5, HNF1A, HPGD, HPX, HTR7, ICAM1, IDO1, IFIT1, IGF1, IGFBP6, IGSF10, IGSF3, IL18BP, IPCEF1, IRX3, ISG15, ITGA7, ITGAE, JPH2, KCNE4, KCNF1, KCNK9, KCTD8, KLHL14, KPNA7, KRT18, KY, LCN2, LDB3, LGALS9, LGI2, LHB, LHX1, LHX5, LIX1, LPL, LRIG3, LRRN3, LRRN4, LRRTM4, LTBP1, LTF, LY96, LYPD6, LYPD6B, MCOLN1, MCTS1, MCUB, MELTF, MFAP4, MID1, MINAR1, MPPE1, MTX3, MYH1, MYL2, MYO5B, MYO7A, MYOM1, NALF1, NEU1, NEUROD2, NGF, NGFR, NIBAN1, NPHS1, NPM2, NPY1R, NT5DC2, NT5DC3, OAS1, ONECUT2, OXT, OXTR, PARP4, PAX7, PCSK5, PDE3A, PHF24, PKD2L1, PKIB, PLAC8, PLCE1, PLD5, PLIN1, PLIN2, POSTN, POU2F1, PPP1R1C, PPP1R3G, PRR15L, PTGES3L, PTPRT, PYROXD2, RASGEF1C, RDH12, RFLNB, RGS6, RHBDL2, RHNO1, RSAD2, RXFP1, RYR2, SACK1G, SAPCD2, SDHAF2, SEL1L3, SEMA3G, SERPINE1, SGCB, SH2D4B, SH3RF2, SHISA3, SIAH3, SLC12A1, SLC26A4, SLC2A7, SLC30A8, SLC38A1, SLC38A11, SLFN11, SLITRK5, SMG8, SMIM43, SNCA, SP7, SP9, SPHKAP, SPON1, SPSB4, SPTB, STAB1, STXBP2, SULT2B1, SV2C, SYN3, SYNPR, SYT4, TAFA1, TBXAS1, TENM2, TENM3, TEP1, TIMM10, TKTL2, TLL1, TMEM121B, TMEM14A, TMEM158, TMEM184A, TMEM231, TMEM82, TMPRSS3, TNMD, TOPAZ1, TRPM8, TTC29, TTC38, UCMA, UNC13C, UNC5D, UROC1, USH2A, UTF1, UTRN, VSTM5, VWA7, WNT2, XAF1, ZAN, ZFP37, ZNF232, ZNF554, ZNF792, ZNF883
Column: 12864_2025_11896_MOESM2_ESM.xlsx-Table_S5-Table_S5_The_differentially_expressed_genes_DEGs_identified_by_comparing_the_gene_expression_levels_in_the_liver_between_HBW_and_LBW_groups

Genes (527): AASS, AATF, ABCB6, ABLIM1, ABLIM3, ABRACL, ACKR2, ACKR3, ACKR4, ACOT7, ACOXL, ACP5, ACSL3, ADAD1, ADAMTS12, ADCYAP1, ADGRA2, ADGRG7, ADH4, ADRB2, ADSS1, AFM, AGFG2, AGMAT, AGXT, AHR, ALAS1, ALDH1A2, ALDH1B1, ALG8, ALOX12, AMBN, ANGPTL4, ANKDD1B, ANO1, ANXA2, APEX2, APLNR, APOC4, ARG1, ARG2, ARHGEF5, ARL3, ARMC12, ARMH4, ARSK, ASPN, ASS1, ATOH8, AVPR1A, B4GALT4, BANK1, BBS12, BCL2L14, BDKRB2, BIRC5, BLM, BMF, BNIP5, BTC, BUB1, C4BPA, C4orf17, C4orf46, C6orf132, CA3, CACNA2D1, CAD, CALML4, CAMK2N1, CAPN8, CASTOR2, CAV2, CAVIN3, CBR1, CBX7, CCDC68, CCDC80, CCNB1, CCND3, CCNG2, CCSER1, CD109, CD1D, CD274, CDHR2, CDK14, CEND1, CENPE, CERS4, CFAP61, CFAP69, CGNL1, CHL1, CHP2, CHRD, CIC, CKAP4, CKB, CLCN5, CMBL, COL6A3, COL6A5, COL6A6, CORIN, CPS1, CPT1B, CPXM2, CTPS1, CXCL8, CYP1A1, CYP1A2, CYP26A1, CYP4F3, DAGLB, DAPP1, DDAH1, DDIT4L, DDX31, DDX5, DEPDC1, DEPP1, DHRS4, DHX35, DHX37, DIO1, DIO2, DIPK2A, DIRAS2, DISP3, DKK1, DNAH8, DOK6, DSC2, DSC3, DUS3L, DUSP8, DUSP9, DXO, EBF1, EDA, EEPD1, EGFR, EHF, ENPP4, ENTPD3, EOMES, EPS8L1, ERBB2, EREG, EXOC3L4, EXOSC5, FABP1, FADS2, FAM162B, FAM204A, FAM20A, FAM216A, FAM221A, FAM53C, FBF1, FBP1, FCER1A, FCN2, FGFBP3, FH, FILIP1L, FKBP5, FMO4, FMO5, FNDC7, FOXRED2, FRK, FRMD1, FUT2, FYB2, GALNT16, GALNTL6, GALP, GALR1, GALT, GARNL3, GAS2L3, GATM, GCLM, GDPD2, GHR, GIPC2, GJA9, GLS2, GLT1D1, GLT8D2, GNAT1, GNMT, GPATCH4, GPC6, GPCPD1, GPNMB, GPR156, GPR85, GPT2, GPX3, GRAMD1B, GSTA4, GSTT4, HAL, HDIP1, HENMT1, HEXIM1, HGD, HKDC1, HMGCS2, HRH1, HSD17B2, HVCN1, HYKK, ICAM2, ID1, IFNLR1, IFT172, IGF1, IGF2BP1, IGFALS, IGFBP1, IGFBP2, IGFBP3, IL33, INHBC, INSIG2, IP6K3, IPO4, ITGA11, ITGA2, ITGA2B, IYD, JAKMIP1, KANK4, KCNK5, KCNQ5, KCTD7, KHDRBS3, KHK, KIAA1614, KIF15, KIF1A, KIF7, KLF6, KLHDC9, KLRB1, KMO, KPNA5, LAMA3, LBH, LBP, LECT2, LGALS3, LHFPL1, LIPG, LNX2, LOXL4, LPCAT4, LPIN2, LRATD1, LSM11, LTBP2, LUC7L, LY75, LZTS3, MAG, MAP4K2, MAPT, MARCO, MARS1, MBL2, MDGA1, ME3, METTL1, METTL27, MGST2, MIOX, MISP, MKNK2, MLYCD, MMP16, MOCOS, MORN4, MPO, MPV17, MSI1, MTMR7, MUC13, MYBBP1A, MYCN, MYOM3, NAALADL1, NACC2, NAT10, NEK2, NETO2, NEUROD6, NFATC4, NFIC, NFKBIA, NIPAL2, NMRK1, NNMT, NNT, NOCT, NOD1, NOP2, NOPCHAP1, NPC1L1, NPSR1, NREP, NRXN1, NT5DC2, NUP62CL, NYNRIN, OAT, OGDH, OSBPL10, OTUB2, PAK6, PANX1, PAOX, PAPSS2, PARM1, PBK, PCK1, PCP4L1, PDCD4, PDK4, PDLIM3, PDXK, PDZD4, PEG3, PER1, PGC, PGLYRP2, PHYHD1, PI16, PI4KA, PIGL, PIGN, PITPNM2, PLA2G4A, PLEK2, PLEKHG6, PLIN4, PLOD2, PLPPR5, PLXDC2, PNOC, PNPLA6, POLRMT, POU2F2, PPAN, PPCS, PPIC, PPIF, PPM1K, PPP2R2C, PPRC1, PRDM5, PRDX6, PRICKLE3, PRR16, PRSS35, PTGER3, PTX3, PWP2, PYGO1, RAB25, RAB27B, RAD51B, RAD54L2, RAMP3, RASD1, RBMS2, RCOR2, RDH13, RDH16, REC8, RFESD, RFLNA, RFTN2, RGN, RGS18, RGS5, RHBDL2, RIMKLA, RNF144B, RNF152, RPUSD2, RRAGD, RRP12, RRP8, RRP9, RRS1, RUSF1, RYR2, S1PR1, SAXO6, SCG3, SCNN1B, SDS, SDSL, SEC14L3, SEC14L4, SEMA6B, SESN2, SETD9, SGF29, SGO1, SIDT1, SIK1, SLC11A1, SLC13A2, SLC15A1, SLC16A13, SLC16A6, SLC17A8, SLC1A2, SLC22A7, SLC25A34, SLC25A42, SLC25A43, SLC25A48, SLC37A4, SLC38A1, SLC3A2, SLC43A3, SLC44A5, SLC46A3, SLC5A9, SLC6A6, SLC7A2, SLITRK5, SMC2, SMIM30, SMPDL3A, SMTNL2, SMYD5, SNCG, SOCS3, SORD, SORL1, SOX9, SPAG16, SPATS2L, SPON1, SPTLC3, SREBF1, SRM, SRRM2, ST14, ST6GALNAC5, STAT4, STC1, STXBP6, SULT1A3, SULT2A1, SURF2, TAF4B, TAT, TBL3, TBX20, TCEAL1, TECPR2, TECTB, TFRC, TG, THBS1, THRSP, TIFAB, TIMP4, TIPE1, TLE2, TM4SF4, TM6SF1, TMEFF1, TMEM145, TMEM220, TNFRSF12A, TNNI2, TOR3A, TP63, TRAF3IP2, TRPM6, TRRAP, TRUB1, TSR1, TTC12, TTC22, TTC31, TWSG1, TXNL4B, UBIAD1, UBOX5, UBXN2B, UGT8, ULK3, UPK1B, URB1, USP13, USP2, USP36, UTP25, UTP4, VARS1, VEGFD, VIL1, WNT11, WSB1, XCL1, YBX3, YIPF1, YPEL2, YPEL5, ZDHHC2, ZMYND10, ZNF133, ZNF18, ZNF593, ZNF852, ZUP1, ZYG11B
Column: 12864_2025_11896_MOESM2_ESM.xlsx-Table_S6-Table_S6_The_differentially_expressed_genes_DEGs_identified_by_comparing_the_gene_expression_levels_in_the_liver_between_HWW_and_LWW_groups

Genes (740): A1CF, AAK1, ABCC12, ABCC2, ABCC9, ABI2, ABL1, ABLIM1, ABTB3, ACACA, ACER3, ACSBG1, ACSL3, ADA2, ADAM10, ADAM28, ADAM32, ADAMDEC1, ADAMTS12, ADAMTSL1, ADCY2, ADCY6, ADCY9, ADGB, ADGRA3, ADGRF5, ADSS2, AFF3, AGAP1, AGBL3, AGMO, AIG1, AK1, AK5, AKAP12, AKR1B1, ALPK1, ALS2, AMDHD1, ANKFN1, ANKRD17, ANKS1B, ANTXR1, AP1B1, AP2B1, APAF1, APBA1, APBA2, AREL1, ARHGAP10, ARHGAP24, ARHGAP25, ARHGAP28, ARHGAP35, ARHGEF11, ARIH2, ARL15, ASB18, ASB2, ASIC1, ASNSD1, ASTN1, ASXL1, ASXL2, ATE1, ATG5, ATG7, ATM, ATOSA, ATP10B, ATP13A5, ATP6V1B1, ATP8A1, ATP8B4, ATRNL1, ATXN10, ATXN3, ATXN7L1, B4GALNT3, B4GALT4, B4GALT5, BAALC, BAIAP2, BAIAP2L1, BBX, BCAS3, BDH1, BFSP1, BICD1, BIRC6, BMAL2, BMPER, BMPR1A, BMPR1B, BMPR2, BRAP, BRINP3, BTAF1, BTBD16, BTBD8, BTBD9, C12orf56, C18orf63, C1S, C1orf94, C2CD2, C4BPA, C8orf76, CACHD1, CACNA1C, CACNA1D, CACNA1E, CACNB2, CACNG2, CADM1, CADM2, CAGE1, CAMKMT, CAMTA1, CAPN8, CAPZA2, CASR, CBFA2T2, CC2D2B, CCDC158, CCDC191, CCDC33, CCSER2, CD8A, CDH10, CDH13, CDH6, CDIN1, CDK1, CDK13, CDK19, CELF2, CEMIP2, CENPP, CEP43, CERKL, CFAP221, CFAP54, CFTR, CHCHD3, CHODL, CHST11, CHST9, CLCA2, CLIP1, CLSTN2, CLUL1, CMSS1, CNBD2, CNTN4, COL12A1, COL13A1, COL19A1, COL24A1, COL4A3, COL6A3, COL9A1, COPG2, COQ4, CORO1C, CPED1, CRAT, CREBBP, CSMD1, CTBP1, CTNNA3, CTNNBL1, CTNND2, CTXN2, CUBN, CWC27, CWH43, CYP7B1, CYRIA, DAB1, DAB2IP, DAPK2, DCLK1, DDX52, DENND2B, DEPDC5, DEPTOR, DGKB, DHX8, DIP2B, DIP2C, DLG2, DLGAP3, DMC1, DNAH12, DNAH14, DNAI7, DNAJC5B, DNAJC6, DNMBP, DOCK1, DOCK10, DOCK2, DOCK4, DOCK7, DOK5, DPP6, DPYD, DRC7, DRG1, DSCAML1, DST, DTD1, DYDC1, DYNC2H1, EBF2, EBPL, ECI2, EDNRA, EFEMP1, EFHC1, ELP3, EMB, EML6, ENOX1, ENTREP1, EPB41, EPB41L2, EPB41L4B, EPHB1, ERC1, ERC2, ERCC6L2, ERG, ESRRB, ETNK1, EXOC2, EXOC6, EXOSC2, EYA1, EZR, FAM163A, FAM171A1, FAM193A, FAM53B, FBXL20, FBXO11, FBXO34, FBXO8, FBXW11, FGD3, FGF14, FHL5, FLT1, FOXN3, FOXP2, FRAS1, FRMD3, FRS2, FRY, FZD6, GABRA4, GABRB1, GABRG3, GALNT17, GALNTL6, GARIN1A, GAS7, GATD3, GBE1, GCG, GCK, GCNT3, GGH, GINS4, GLIS3, GLT1D1, GNA14, GNG12, GNG4, GOLGA7, GP2, GPATCH1, GPATCH2, GPC5, GPC6, GPR156, GRAMD1B, GRHPR, GRIK1, GRM3, GSG1L, GTF2A1L, GTF3C6, GUCY1A2, GXYLT2, GZMK, HACD2, HACL1, HERC5, HERC6, HEY2, HIP1, HIPK2, HIRA, HMGCLL1, HNRNPLL, HNRNPUL1, HPSE2, HRH1, HS3ST3B1, HS3ST5, HSDL2, HTR7, HTT, HYAL4, IFT27, IFT56, IL10RB, IL33R, INPP5K, INTS7, ITGA11, ITGB6, ITPA, JAK1, JMJD1C, KAT2B, KBTBD2, KBTBD6, KCNG1, KCNIP4, KCNJ16, KCNK1, KCNN3, KCNQ3, KCNQ4, KCP, KCTD19, KIAA1217, KIAA1549, KIF16B, KIF5C, KLF12, KLHL18, KLHL29, KLHL7, KMT2C, LACTB2, LARP1B, LIMA1, LIMCH1, LIN54, LMTK3, LPCAT3, LPIN1, LRCH1, LRGUK, LRP12, LRP1B, LRRC74A, LRRK2, LRRN2, LRSAM1, LYRM9, MACROD2, MAGI2, MAMDC2, MAP2K1, MAP3K21, MAP3K5, MAP3K9, MAP6, MAP7, MAPK10, MATCAP2, MATN2, MBNL1, MBTD1, MDGA1, ME3, MED1, MED18, MED23, MEGF9, MEIS1, MERTK, METAP1, METTL21A, METTL25, METTL8, MFAP3, MFSD8, MGAM, MICAL3, MIPEP, MIPOL1, MLH1, MLIP, MLXIPL, MMP27, MOCS2, MOSMO, MPP7, MRTFB, MSRA, MTARC1, MTCL1, MTERF3, MTFMT, MTFR2, MTHFD1L, MTHFS, MTOR, MTTP, MTUS1, MVB12B, MYO18B, MYO1D, MYO1H, MYO3B, MYO5A, MYO5B, MYO7B, MYPN, N4BP2L1, NAA15, NCOR1, NDRG1, NDUFAF6, NEBL, NEDD4, NEIL3, NEK10, NEK6, NEURL1B, NFS1, NIBAN1, NKAIN2, NKAIN3, NKX6-1, NLGN1, NLRC5, NMNAT2, NMT1, NOL10, NOM1, NPAS3, NRAP, NRCAM, NRG3, NRXN3, NT5C1B, NT5DC3, NTM, NTN1, NTN4, NUAK1, NUMB, NWD2, NXPH2, ODAD2, OLFML2A, OPCML, OSBPL3, OSBPL6, OSBPL8, OSBPL9, OTOGL, PACSIN1, PAFAH1B1, PALS1, PAPOLA, PARD3, PARD3B, PAWR, PCCA, PCDH17, PCSK2, PCSK5, PDE4B, PDLIM5, PDXDC1, PDZRN3, PGLYRP4, PHACTR1, PHACTR2, PHC2, PHLDB2, PHLPP1, PI4K2B, PIBF1, PIEZO2, PIGN, PIK3AP1, PIK3R4, PITPNC1, PKP2, PKP4, PLA2G4A, PLCE1, PLCL1, PLCL2, PLCXD3, PLEKHG1, PLEKHH2, PLEKHO2, PLPP4, PLSCR4, PLXDC2, PMAIP1, PMM2, POC1A, PODN, PPFIA2, PPM1D, PPM1H, PPP1CB, PPP1R12B, PPP1R14C, PPP2R5D, PRIM2, PRKCB, PRKN, PRMT8, PROM1, PRPF39, PSEN1, PSMA6, PTN, PTPRB, PTPRG, PTPRM, PTPRN2, QRSL1, RAB19, RAB23, RAB27B, RAB39A, RAB3IP, RADIL, RALGAPB, RALGDS, RANBP6, RAP1B, RARRES1, RASAL2, RASSF8, RB1, RBFOX1, RBM47, RBMS3, RC3H1, RCAN2, RCC1, RELN, RESF1, RETREG1, RGS6, RGS9, RHOQ, RILPL2, RIMBP2, RIMS1, RMDN1, RNF11, RNF13, RNF2, RNFT1, ROBO2, RPH3A, RPIA, RPS6KA2, RPS6KA5, RRP15, RSF1, RSPO4, RTN1, RUNDC3B, RXFP1, RYR2, RYR3, SAMD12, SAP130, SAV1, SCFD2, SCN8A, SDK1, SDR42E2, SEC24B, SETBP1, SFXN5, SGCD, SGIP1, SIAH3, SKAP1, SLC13A1, SLC1A7, SLC20A2, SLC22A23, SLC25A13, SLC25A21, SLC25A25, SLC26A4, SLC27A2, SLC27A4, SLC31A1, SLC35F4, SLC38A12, SLC44A1, SLC4A10, SLC7A11, SLIT1, SLIT2, SLIT3, SMARCC1, SMPD3, SMYD3, SMYD4, SNX10, SNX18, SNX29, SNX9, SOAT1, SPAG16, SPATA16, SPMIP2, SPMIP8, SPOCK3, SPRING1, SRGAP1, SRGAP3, ST7, STAG1, STARD6, STAT4, STAU1, STIMATE, STK33, STK4, STRIP2, STX12, STXBP1, STXBP3, SUCLG2, SUDS3, SUFU, SUGCT, SUN3, SURF6, SV2B, SWI5, SWT1, SYNE2, SYT1, SYT16, TACR1, TADA2A, TADA2B, TAF15, TAFA1, TAFA4, TANGO6, TAOK1, TARBP1, TBC1D1, TBC1D12, TBC1D4, TBL1XR1, TBXAS1, TFAP2D, THSD7A, TLN2, TMEM108, TMEM131L, TMEM132B, TMEM132D, TMEM163, TMEM175, TMEM196, TMEM39B, TMEM71, TMEM87A, TMPRSS12, TNFSF13B, TNRC6B, TOM1L2, TOR1AIP1, TP63, TPK1, TPX2, TRAF3IP3, TRERF1, TRIM62, TRMT44, TRPM2, TRUB2, TSGA10, TTC28, TTLL11, UBE3B, UBR2, UBR3, UBR7, UBXN2B, UCHL3, ULK4, UNC13C, UQCRC2, USP13, USP24, UST, UVSSA, VPS13B, VTA1, VWA2, VWA8, WDR3, WDR72, WDR93, WLS, WWC2, XYLT1, ZBBX, ZBTB26, ZC3H11D, ZC3H13, ZCWPW1, ZDHHC3, ZEB1, ZFAND1, ZMYM2, ZNF212, ZNF23, ZNF518A, ZNF521, ZNF704, ZNF804B, ZNRF2, ZRANB3
Column: 12864_2025_11896_MOESM2_ESM.xlsx-Table_S9-Unnamed_9

Paper: PMC12326632
